Paper: PMC12894388
Source: Rummagene, which extracts columns of genes from supplementary tables. Genes are given as human symbols even where the study used another organism, and not in the table's order.

Column: fnint-19-1745274.nxml-TABLE_2-Groups
Genes (7): GABRB1, DBH, BDNF, FOS, GRIN2A, CREB1, NMB
